Paper: PMC4477083
Gene lists read by software from the paper's tables and supplementary files (Rummagene). Names were converted to human gene symbols, whatever the organism studied; row order is not kept.

Column: ECAM2015-936290.pdf-0-Unnamed_0; ECAM2015-936290.pdf-3-Unnamed_0
Genes (6): C2, C3, C4A, C5, C6, C7
